Paper: PMC8571121
Source: Rummagene, which extracts columns of genes from supplementary tables. Genes are given as human symbols even where the study used another organism, and not in the table's order.

Column: v1.xml-Table_2-Gene
Genes (12): CXCL6, IL17A, IL17F, IL2, IL2RA, IL2RB, IL2RG, TNFRSF10A, TNFRSF17, TNFRSF25, TNFRSF9, TNFSF18
